Source: Rummagene, which extracts columns of genes from supplementary tables. Genes are given as human symbols even where the study used another organism, and not in the table's order.

Genes (6): NME4 TOR1A TRIM59 USP18 USP3 ZC3H6
Column: 12864_2024_10508_MOESM4_ESM.xlsx-Sheet1-Unnamed_1740

Genes (6): NME6 TOR3A TRIM69 USP21 USP32 ZC3H7A
Column: 12864_2024_10508_MOESM4_ESM.xlsx-Sheet1-Unnamed_1741

Genes (6): NME7 TP53I3 TRIM7 USP22 USP39 ZC3H8
Column: 12864_2024_10508_MOESM4_ESM.xlsx-Sheet1-Unnamed_1742

Genes (6): NMNAT1 TRIM71 TRPM4 USP33 USP44 ZC3HAV1
Column: 12864_2024_10508_MOESM4_ESM.xlsx-Sheet1-Unnamed_1743

Genes (6): NMNAT3 TRMT2A TSSK1B USP42 USP45 ZC3HC1
Column: 12864_2024_10508_MOESM4_ESM.xlsx-Sheet1-Unnamed_1744

Genes (6): NMUR2 TSR3 TSSK4 USP49 USP5 ZCCHC13
Column: 12864_2024_10508_MOESM4_ESM.xlsx-Sheet1-Unnamed_1745

Genes (6): NOS1 TSSK1B TSSK6 USP51 WNK1 ZCCHC14
Column: 12864_2024_10508_MOESM4_ESM.xlsx-Sheet1-Unnamed_1746

Genes (6): NOS2 TSSK4 TUBB4A UTRN XYLT2 ZCCHC17
Column: 12864_2024_10508_MOESM4_ESM.xlsx-Sheet1-Unnamed_1747

Genes (6): NOTCH2 TSSK6 TUBB6 VAT1 ZCCHC2 ZDHHC18
Column: 12864_2024_10508_MOESM4_ESM.xlsx-Sheet1-Unnamed_1748

Genes (6): NOTCH3 TSTD1 TUBD1 VAT1L ZCCHC24 ZDHHC4
Column: 12864_2024_10508_MOESM4_ESM.xlsx-Sheet1-Unnamed_1749

Genes (6): NPEPL1 TUBE1 TUT1 VAV1 ZCCHC4 ZDHHC8
Column: 12864_2024_10508_MOESM4_ESM.xlsx-Sheet1-Unnamed_1750

Genes (6): NPEPPS TUFM TYW3 VAV2 ZCCHC7 ZMPSTE24
Column: 12864_2024_10508_MOESM4_ESM.xlsx-Sheet1-Unnamed_1751

Genes (6): NPLOC4 TUT1 UBE2L3 VCAN ZCCHC8 ZNF451
Column: 12864_2024_10508_MOESM4_ESM.xlsx-Sheet1-Unnamed_1752

Genes (6): NPNT TWNK UBE2T VIL1 ZCWPW1 ZNF598
Column: 12864_2024_10508_MOESM4_ESM.xlsx-Sheet1-Unnamed_1753

Genes (5): NPR1 TXNRD2 UFC1 VLDLR ZCWPW2
Column: 12864_2024_10508_MOESM4_ESM.xlsx-Sheet1-Unnamed_1754

Genes (5): NPR2 UBA3 UFL1 VPS11 ZDBF2
Column: 12864_2024_10508_MOESM4_ESM.xlsx-Sheet1-Unnamed_1755

Genes (5): NPR3 UBE2L3 UHRF1 VPS18 ZDHHC20
Column: 12864_2024_10508_MOESM4_ESM.xlsx-Sheet1-Unnamed_1756

Genes (5): NQO2 UBE2T ULK3 VPS41 ZFAND1
Column: 12864_2024_10508_MOESM4_ESM.xlsx-Sheet1-Unnamed_1757

Genes (5): NR1D1 UHRF1 UMPS VPS8 ZFAND2A
Column: 12864_2024_10508_MOESM4_ESM.xlsx-Sheet1-Unnamed_1758

Genes (5): NR1D2 ULK3 USP22 VSNL1 ZFAND2B
Column: 12864_2024_10508_MOESM4_ESM.xlsx-Sheet1-Unnamed_1759

Genes (5): NR1H2 VPS4A VWA2 WNK1 ZFAND3
Column: 12864_2024_10508_MOESM4_ESM.xlsx-Sheet1-Unnamed_1760

Paper: PMC11167949 (part 24 of 24)
